Paper: PMC6135883
Source: Rummagene, which extracts columns of genes from supplementary tables. Genes are given as human symbols even where the study used another organism, and not in the table's order.

Column: Table_1.DOCX-0-Gene_upstream
Caption: Supplementary Tables **S1**  Click here for additional data file
Genes (51): APOL6, ARL4A, ASB10, BICRA, BMPR1B, CDC42SE2, CELF5, CSNK1G1, CTSB, CXCL13, DLL3, DVL1, EPHA3, FBXL18, FHIT, GRK1, GRM6, HMGCS2, HRH3, ITGB4, KCNK10, KIF26A, KSR1, LAMA2, LAMA3, MUC6, MZF1, NWD1, OGDHL, OPRD1, OPRK1, P3H1, PIK3R4, PNKD, PRAG1, PTPN4, RORA, SEC24D, SKIC3, SLC45A2, SLC9A8, SUCLG2, TGFBR3, TIMM10, TNXB, UBE2U, VAPA, WNT2B, ZNF546, ZNF705D, ZNF92

Column: Table_1.DOCX-1-Gene_upstream
Caption: Supplementary Tables **S1**  Click here for additional data file
Genes (29): ALOX15, ARRDC2, CAMKV, CD4, CHRNB4, CLDN9, CSPG4, DLX4, ENTREP2, FAM32A, FOLR1, HELB, IFT88, NGRN, PCSK6, PLEKHA7, PROK2, RAB11FIP4, RASL10B, RCAN1, RNF111, RPL41, RTTN, SLC25A37, SYCE3, TBCD, THBS2, UBE4B, UPK1A
